Paper: PMC8687481
Source: Rummagene, which extracts columns of genes from supplementary tables. Genes are given as human symbols even where the study used another organism, and not in the table's order.

Column: fmolb-08-687319.nxml--Description
Caption: of Tregs, PD-1, CTLA4, and T-cell immunoglobulin mucin 3 (TIM-3) of T cell exhaustion (**Table 2**)  Correlation analysis between SEMA6B expression and related genes and markers of immune cells in normal tissues and CRC tissues by GEPIANormalCorMonocyteCD115(CSF1R)TAMCD68IL10M1 MacrophageINOS(NOS2)COX2(PTGS2)M2 MacrophageCD163MS4A4AT cellCD3ECD3GCD2CD4+ T cellCD8+ T cellCD8BTBX21EOMESLCKIFNGPRF1GZMAGZMBGZMHGZMKGZMMCXCL9CXCL10Th1TNF-α(TNF)STAT4STAT1Th2STAT6GATA3STAT5ATfhCXCL3BCL6IL21Th17RORCIL23ASTAT3TregIKZF2TGFβ(TGFB1)CCR8STAT5BT cell exhaustionCTLA4TIM-3(HAVCR2)PD-1(PDCD1)B cellCD19NeutrophilsCD11b (ITGAM)CCR7Natural killer cellKIR3DL2KIR3DL3KIR2DS4KIR2DL1KIR2DL3KIR2DL4Dendritic cellBDCA-4(NRP1)CD11c (ITGAX)HLA-DQB1HLA-DRAHLA-DPB1HLA-DPA1
Genes (50): IL10, MS4A4A, IL23A, CXCL10, CD8B, CD8A, IL21, KIR2DL1, HLA-DPA1, GZMK, CD2, LCK, CCR8, GZMM, IKZF2, IFNG, HLA-DPB1, HLA-DRA, KIR2DL4, CD3G, KIR2DS4, CXCL9, RORC, GZMB, STAT3, GZMH, KIR2DL3, GZMA, CD4, STAT4, CD3E, CCR7, HLA-DQB1, STAT1, KIR3DL2, CD163, CTLA4, CD19, CXCL3, GATA3, CD68, TBX21, STAT5A, STIM1, KIR3DL3, EOMES, STAT6, STAT5B, BCL6, PRF1
